Paper: PMC12041266 (part 3 of 14)
Source: Rummagene, which extracts columns of genes from supplementary tables. Genes are given as human symbols even where the study used another organism, and not in the table's order.

Column: 41467_2025_59427_MOESM4_ESM.xlsx-GOBP_KOvWT-Unnamed_23
Genes (398): TFPT, LONP1, ADSL, MIER1, NEUROD2, NTN1, STMN4, ING5, DIMT1, RIMS2, SMO, SCAF8, PHACTR1, SEPTIN5, RPL14, PIP4K2B, B3GALT2, ATP9A, HOXD3, AKT2, PGK1, FXR2, KLHL42, GEMIN4, TPPP3, AKT1, NT5M, CALM1, PARD3, BCO2, INPP5K, TMEM64, MED10, ATG9A, SDHAF3, ING2, SMC1A, ALOX5, OSBPL7, CTSH, ATG2A, PCID2, EPHB2, SMARCC1, CAV1, DVL1, SRSF3, CENPI, NUDCD3, ITGA3, MAGEC2, KAT5, HTT, DOP1B, PSAP, RUNX3, WASF2, MET, ATG13, DPYSL3, TNFRSF1A, ANKRD1, HSF1, UQCRH, AP1S3, RIOK2, MAP3K10, RIMS4, SIRT2, ATP13A2, DPYSL5, ECT2, MRPL13, SMYD2, AKT3, ARHGEF40, HERC6, NKX2-5, GPNMB, USP7, IDH2, DENND5A, APOD, WWP2, ALDH1A3, CHTOP, EXOSC9, CTNNBIP1, H2BC13, GART, APC2, DHX16, POLE, ME1, KCTD13, AXIN1, EVL, DCAKD, SH2B3, PLXNA3, RAC1, COX7C, VPS35, IGFBP5, SYT15, TRIM39, NCBP2, TFIP11, AP3S1, ZC3H12A, SNRPG, MBNL1, ATG14, MAGOHB, CLTCL1, PEX6, TNIP1, COG5, MAP2K6, EXOC7, LRRC8A, SLX4, DSG2, PCK1, FGFR2, PACSIN2, TBC1D10B, NPTX2, ATP5PD, LMTK2, CBR4, STK11, DAPK1, FBXW8, EID1, TBC1D22B, RBX1, SZT2, ARHGAP35, DAXX, SEMA4A, LMNA, WSB2, PRMT5, CENATAC, MED8, HDGFL3, RIMS3, SMAD2, ACOT8, ACTN2, WFS1, MCTS1, TSPYL2, CAPRIN2, FLOT1, UPF1, DICER1, SPRED2, MAP1S, E2F7, GIT1, MPND, DDX11, RPL36, COMMD1, RPS6KA1, TYRO3, MEGF9, PLK3, LCP1, TRA2A, DAPK3, BCAS3, GRB14, GPR137, CEP131, ERBB2, PLXNA2, EEF1A2, ANGPT1, JMJD8, FGF18, DAB2IP, NEDD4, TUBG2, IKBKG, SYBU, EFEMP1, LIMK1, PPARG, SRPK2, SESN2, DACT1, STRADB, RAB8B, ZDHHC9, PHACTR4, NTF3, ATP8B2, SKP2, ETFA, NELL1, LARP1, MACROH2A1, SEMA3F, SMARCA5, NDUFA2, AKAP13, ATP5PF, EXOC4, SHROOM3, ERC1, PAK1, WLS, LYAR, FLNA, SALL1, NRCAM, KIF18B, SAMD14, PCIF1, GALNT2, HEY1, TLE4, RBM20, TP53BP1, ABL1, DCDC2, ATG3, TRIB3, NOP53, TRIM2, MAP2, LZTS1, KCNH6, PRDM16, MAPRE3, POLL, ERGIC3, SHISA7, ZNF580, GAK, EXOSC3, MAPRE2, UBB, YWHAG, MINAR1, RFFL, SMURF1, DHX15, DPF2, TEFM, PAX5, GABARAPL2, KIF5A, SETMAR, ELOC, RIOK1, MPDZ, MLST8, GMDS, TRPM4, PPP4R1, HSPA8, PLK1, ISL1, RBM11, MAPK1, SEMA4G, BMP2, ENSA, PRKAR1A, AIG1, RPL36AL, ARHGEF11, TRIM68, DNAJB6, MARK4, MED22, PPIA, STX1A, FBXO9, CHD1, NTMT1, NCS1, JUNB, MYO5C, MCMBP, SPHK1, DEPDC1B, PTK2B, PLCG2, CCNL2, FBXL17, MAP3K14, GOLGA7, KPNA2, RPL7, EVI5L, SMPD1, ATP6V1G1, ADGRA2, CDAN1, MEF2A, CFL2, USP45, NOP58, CDK5RAP2, ARRDC4, BORCS8, NDUFS5, NALCN, SNCA, SPAG5, ERBB4, PRKCA, APAF1, RBCK1, VPS33B, TMED2, DPF1, CASP10, TMEM102, CIT, PPP1R16B, FSCN1, NOL11, EP300, MAPT, FADD, GLRX3, NEK6, FASTK, RPS5, UBQLN4, ORC1, FOXO1, VASH1, CCDC88C, TBX20, HES6, PMPCB, TRIM5, MAP3K9, EIF3D, VPS39, SFRP1, NAV1, TRIP12, DSTN, SLIT1, P3H4, PLS3, DLG5, HIC1, TBK1, IFT122, MCM4, SMARCC2, RBM6, ALKBH4, APOE, MORC3, CSNK2B, HOXC9, MAP3K5, TBC1D10A, TAF13, SRGAP3, SREBF1, DTX3L, PPP1R9B, WNT16, MSH6, CDC16, METRN, SEC63, DVL3, TAF5L, MPZL2, DVL2, HCFC1, NIBAN1, MICALL1, TIAM1, ZER1, UBASH3B, ANXA1, TLE3, NCKAP1L, LDLRAP1, RIDA, H2AC6, ZNF385A, OPHN1, NOP16, EPHB1

Column: 41467_2025_59427_MOESM4_ESM.xlsx-GOBP_KOvWT-Unnamed_24
Genes (390): EXOSC3, LCP1, TBC1D17, VPS11, MME, OLFM1, DPYSL3, FBXO2, MAP2K3, PLXNA1, TINF2, FGF18, RAG1, CRADD, MAP1S, BAIAP2L1, TRIB3, KLHDC10, TK1, NAP1L2, CSNK2A3, NCOA3, EPHA2, ATG9B, POLR2K, SYT11, MICAL2, ZFYVE27, FXR2, IGFBP5, MED4, DICER1, FGF20, UQCR10, GNA12, POT1, FLNA, SH3BP5, TOPORS, SLC25A23, RAB11FIP3, KIF1A, RFX7, IKBKG, RPS18, MARK4, SFR1, NOL11, RFX6, RIMS3, KIF2C, LYAR, SLC25A24, IGF1R, CACNB3, STX1B, BORCS8, NPHP3, TSKU, ZER1, NPTXR, SNCB, TLE4, EVI5L, SRRM2, POLE, TRIM46, RDX, MAP4K4, COG4, FST, MIEN1, DYNC1H1, LLGL2, GOLGA8K, GOLGA7, NDUFS5, THOC2, MZT1, HSF1, GABARAPL2, TET1, SF3A1, DVL2, ETV5, NDUFA6, AP3S1, PCK1, SYTL1, ANAPC4, EPHB4, EIF2AK2, IFT80, TRIM68, MINK1, FAM162A, ZMYM6, MRPL35, EIF3E, RPS8, PIP4K2B, SMARCC2, UBE2W, CAPN1, SCARF1, CNOT12, MAGEC2, TFIP11, PEX2, AKT1, PDK2, BDNF, SIN3A, TSC2, KIF5C, PARD3, L1CAM, DHX16, SEMA6A, CCDC93, CSNK1A1, SIRT2, HERC6, ARHGEF2, FBXO9, SEMA4G, HNRNPA1, PUM1, PLA2G4A, C1QBP, MAP6, RPS6KA1, ARRDC4, FIS1, HMGB1, AKT3, ASS1, TBC1D22B, NPM1, GABARAPL1, SEC22B, SYNGR3, PKD1, EP400, NDUFA9, TGFB1, TRIM13, ANK2, YWHAG, EID2, SMC1A, PMEPA1, SMPD1, TIAM2, ORC3, CCDC88C, BCL3, DHX15, RAC1, PTGIS, KCND3, GRPEL2, TLE6, PSMC6, EEF1B2, DACT1, PFDN2, DPYSL5, EPHB2, TMEM8B, LIG4, PLTP, CD2AP, ZNF207, OSBPL5, NEMF, SLC39A10, TMEM108, HIC1, CEP290, SPHK1, TP53BP1, EP300, SBF1, FXYD5, VAPB, DEPDC1B, ADNP2, SUPT16H, CDX2, PPARGC1A, ROBO1, TRPM4, DESI1, NAV1, RUNX3, PLCB1, DAPK3, HMGN5, POLG, NEDD4, WIPI1, JAK1, AXIN1, DVL3, ITCH, MATR3, RUNX2, DACH1, HSPA8, CTNNBIP1, TBX20, FLOT2, GTF3A, PRNP, TMEM278, GAS6, BCL7B, FOXN3, APOE, BOC, TRIM62, TLR3, USP30, XCL1, LPAR1, AMPD2, PKMYT1, DNAJC1, RPL13, NSMCE2, ESPL1, CDC25C, SYMPK, TBC1D22A, VAMP2, KIF23, EIF4E, ELOVL5, EPHB1, BRD7, PLK3, ACP6, TNFSF12, CASP8, SFRP1, ZBTB7B, ZBTB38, SNCA, MT2A, RC3H1, VPS13C, CHTOP, RPS10, TUBGCP4, PINK1, PTPN2, SCN5A, TIA1, CSNK2B, GRSF1, CYC1, OSBP, CDK5RAP2, TAF6, HOXC9, TIPIN, CALM2, MPDZ, RAB29, MRPL3, NFATC4, TFEB, SRSF2, COG5, EID3, DYNC1I1, RNF157, SRSF3, SQSTM1, CCM2, NSD1, INF2, SREBF2, AKT2, RBX1, JAGN1, CDIP1, PFN2, HEY1, TANGO2, TAF11, CHCHD1, ARHGDIA, MID2, SMAD4, LMNB2, HECW1, PPFIA3, SON, TUBGCP6, RAPGEF2, RTN4, RNF111, EPB41L1, NUP133, MAPT, ANAPC7, CEP63, WASHC3, MEF2A, PGF, GAK, ING4, DPF1, DKK3, SMARCC1, LYN, WDR77, APC2, TIPRL, EXOSC8, NBN, HOXB9, MED8, SLC6A17, ATP6V0E1, NF2, MEGF8, PRDM16, RAB8B, APBB1, ATG13, MARK2, VPS35, ARHGEF7, SHH, NDUFAF1, SSR1, CD164, UQCRH, PIK3C3, CAMK1D, VHL, DDX39B, NDUFA1, SNRPG, HCFC1, MLST8, SMURF1, PRKCA, TAF8, WLS, SPAG5, ECT2, TIAM1, FUZ, KIF13B, SORL1, TRIM39, BMP7, CKAP5, MBNL1, BABAM1, MED31, COQ7, ZC3H12A, ASCC3, GOPC, KAT6A, TOPBP1, B3GALT1, NOX1, CHAF1A, TBC1D10B, TBC1D31, CGNL1, RPL14, LARP1, SAP18, DPF2, MAPRE2, DAB2IP, OTUD1, NDUFA8, SPEN, HOXA5, ATG3, ARHGEF40, PEX13

Column: 41467_2025_59427_MOESM4_ESM.xlsx-GOBP_KOvWT-Unnamed_25
Genes (377): EGLN1, MRPL42, ATP1B3, PEX5, SELENOS, VPS37C, STX1A, MAP3K13, FADD, MED1, EXOSC1, LPCAT3, ANKFY1, CSNK1A1, RPTOR, FGF8, KIF1C, PACS2, NELFB, POU4F2, TRPA1, TLE2, ATG14, CAPZB, LIG3, EPHB1, APLP1, FANCI, LRBA, MDM4, PPP1R9B, POMGNT2, PLTP, RBM23, KNSTRN, CAMTA1, EPB41L3, ERBB2, EXOC6B, PPP1R16B, PEG10, B2M, ZFYVE27, ANK2, NAP1L1, CASP6, PCK2, CHEK2, SLC25A33, UTP6, ST3GAL4, HOXD9, ERGIC3, CDKL5, GALNT1, ASCC3, WIPI1, MKKS, SPHK1, EPHA5, GABARAPL1, NUP50, PTCH1, ITCH, GOLGA8T, THOC1, TBC1D10B, DAG1, NUCLEOLIN, MAPK3, ZMIZ1, PAFAH1B1, TRIM13, SQSTM1, MARK2, MOB3A, GET4, DVL2, SLC30A9, MRPL3, RBFOX2, RAB29, TSSK6, STK11, RALGPS1, SNCA, FNDC5, JMJD8, NUP133, DACT1, STX5, MAGOH, TRAF4, EPHB4, IKBKG, AMPD3, DNTTIP2, CFDP1, MINAR1, WNT16, OPHN1, HSPA1A, KPNA1, EXOC7, ADGRA2, BOK, TMEM278, DENND2A, POLE, SARM1, RAC1, FUZ, CLDN4, MACROH2A1, NOS1, SMNDC1, BBS10, ESPL1, WLS, TFR2, RPS6KA1, FBXO9, FBXW11, NTNG2, SEMA4D, TUBB3, SART3, MARS1, NDUFV1, SRPK1, PGM1, FBXO31, S100A10, TUBGCP3, CACNG4, POLG2, RELN, NELL1, VPS35, BORCS5, MED10, PLK1, S1PR2, TBC1D16, NDUFA5, NME2, GBF1, TIPARP, SEMA6A, JUNB, HEY1, POLRMT, CGNL1, SUDS3, MINK1, EP300, DYNLT3, MRPS25, NPM1, RRP36, PELO, SACS, SEC62, SRSF10, LEMD3, HOXD3, MFAP2, NEK6, MAP4K4, DCAF13, LCMT1, WNT3A, MEF2A, SEPTIN3, SLC37A4, TOPORS, KDM2B, APOE, DHFR, SPICE1, SSB, VBP1, CUBN, VAMP2, MUL1, BRD4, RPS5, FRY, CAV1, THBS1, CHCHD1, CTNNBIP1, ATOH8, NSMCE2, MAP2, CARD10, SYT9, ERCC6, DIAPH3, PPARGC1A, AQR, UBE2H, TRIM46, HIP1R, SLC8A3, SMARCC2, ABCA3, TSC2, CENPI, GAS6, UCHL5, COG1, GET1, SLIT1, PDK2, PTK2B, HNRNPA1, PLXNA1, SOX6, IL18, NIBAN1, DLG5, MAPT, AP3S1, ATG3, OLFM1, RTRAF, HDGFL3, FHDC1, MAPK8IP2, NCBP2, ABCD1, CACNB3, GPC2, ATP5PF, NF2, DAXX, SCAMP3, SPTSSB, TAF7, PML, MRPL10, ZFP36L1, PPIH, VPS33A, ATP6AP2, NPHP3, FXR2, HPF1, TIAM1, PHLDB2, POLG, SFRP1, SHQ1, IGF2, PACSIN1, ZFPM2, SEMA6B, RECQL, IQGAP1, NDUFC2, MAPK1, TLN1, CDK5RAP2, NCKAP5, CCDC22, EDEM1, RAD23A, EML1, COG4, RAN, VPS39, HCFC1, CD47, DTX3L, NTF3, OCRL, CYC1, FBXW5, TSPYL2, ISL1, ELP2, SBF1, SRSF3, CDR2L, NKX2-5, DAB2IP, GEN1, APC2, BCAS2, COX6A1, SDHAF1, MAP4K2, KAT5, RFX5, ZNF326, TBC1D22A, PLXNB2, NSMCE4A, KLF13, ANAPC7, PDK3, TRIM68, CARD16, CDC42BPB, MMD2, MOAP1, ZC3H12A, RPL15, GCFC2, TNS2, BCL7B, GIT1, DLGAP1, LTO1, ATG9B, ZNF284, NDUFA8, KCTD6, WASF2, CD2AP, TNFSF15, TGFB1, PRMT2, MET, METTL18, ATP5PD, CDC25B, UBQLN4, ABL1, SCMH1, PCK1, RAB2A, DYRK1A, REEP5, PEX11G, TRPM4, WDR90, BACE1, CACNA2D1, ATXN2L, RAG1, CALM1, ING5, HADHB, FOXF2, SH3BP1, RAB11A, E2F1, CNOT12, MEGF8, CACNA1H, SRSF2, ELOVL6, DAPK1, PRKD2, IGSF11, MED6, GTPBP1, TAOK2, EID3, ARHGEF5, PINK1, ATG13, HCN2, BRD7, WNT9A, TLE3, SIRT2, IKBKE, SMARCA5, TBC1D10A, AKT1, VPS13C, SCN3B, NSUN5, GGA3

Column: 41467_2025_59427_MOESM4_ESM.xlsx-GOBP_KOvWT-Unnamed_26
Genes (372): NUP35, SALL1, SRSF3, RTN4RL2, INPP5K, HERC6, PEX13, PLXNA4, THOC1, CAV1, PLK3, DENND4C, HIPK2, SELENOS, ZNF282, CDKL5, ATG13, PRNP, DVL3, HMG20A, IFNGR1, PTGIS, ZBTB16, NBN, DAPK3, PIAS3, RUBCN, B3GAT3, ZNF598, PEX5, ATP6V1E1, PLAAT1, CADPS2, GRB14, TBC1D14, MED1, PHLDB2, CALM2, TINF2, CCDC22, EML3, ILKAP, CNIH4, EDEM2, RHOC, PDE2A, UFM1, PPARG, MCOLN3, TRAF7, RPS7, ARRDC4, ENPP2, MAPK8IP2, S100A4, MRPL42, ATG14, PDK2, HERC5, SYT3, LLGL1, RBX1, NUP98, CDK14, ANGPT1, RFK, LMTK2, ERN1, PCK2, VRK1, FBXW8, HABP4, INPP5J, SHQ1, CD2AP, DCAF12, RBM14, HAUS3, KNSTRN, ARAP3, EPHA5, DAAM2, ATG9A, SNCA, PNPT1, FLOT1, TLE1, JCAD, TAPT1, INCENP, RNF41, WDR12, POLN, MRTFB, ROR1, CHEK2, DLGAP3, ADAM17, RNF122, RAB11FIP4, WNT7B, WWP2, FBXW4, ATF7, AKT1, MARK2, ARNT, PJA2, CALM1, NDUFC1, EID1, UBE2K, IGF2BP3, PACS1, ACTR2, SYNGR3, ALDOA, POMGNT2, COA8, MSH6, RARS1, RYR3, AFG3L2, PPARGC1A, ERCC1, DIAPH1, PRAME, MAP1S, SET, DNM2, TIAM2, PFDN1, KCTD13, PTK2B, ASPN, EPHB4, KREMEN1, ANAPC7, DTX3L, JMJD6, MDK, RBSN, RUNX3, VPS13D, WRAP73, CTSC, SCIMP, TBC1D10A, GLMN, TDRD7, DUOXA2, ARID1A, PARD3, GCFC2, AXIN2, RALBP1, LIMS1, MOV10, ISL1, KDM2B, UBE2E3, SPIDR, BOK, LARP1, TNIK, TRAF3, CAD, TMEM108, LRRC7, MINK1, PPP1R16B, WNT3A, HSBP1, SRPK2, DAXX, TCHP, CORO1B, GTF2F2, HYOU1, UPF1, TICRR, MRPS22, CNOT1, STX7, H2BC15, RAC1, UBE2T, PACSIN1, DDX39B, NEIL2, GOLGA7, ANKRD1, DMTN, PLAA, NGFR, INO80C, HNRNPD, MET, TAFA2, TRIB1, CDC42BPA, IKBKG, TMEM126A, VHL, MYO6, TBL1X, BBS5, VPS39, UBE2B, ATP5PB, DPF1, MRPL4, ZC3H12A, UBE2S, TLE3, EIF2AK3, GJA5, GBA2, TCTN2, KIF5A, ABCA4, FLOT2, SAMD14, FARP1, MMD2, HSF1, SEMA4B, GAS6, FBXW11, TRIM46, NEK2, MAML3, ASF1A, ANK1, CTNNBIP1, DKC1, MED4, VAMP2, RPS19, MAP2K3, RBM6, GTF3A, TMEM278, SCN4B, DACT1, SHANK3, PRKACB, TBC1D10B, PLK1, SPHK1, SRCIN1, SUN2, NEFL, TAF9B, PABIR1, ERCC6, PEX2, PCNT, LAMTOR5, BHLHA15, RAD9A, MAP4K2, POLG, AKTIP, DAB2IP, BAZ1A, RUNX1, DYRK1B, PDK3, PACS2, CYREN, SHH, MID1IP1, KIF13B, KCNJ12, SCMH1, MTPAP, PRKD3, SACK1D, BCL9L, ACTA1, BMP7, SESN2, RBM15, ZNF385A, ACLY, LARGE1, TXN, NF2, MGAT3, NDUFV1, CBR4, RPS20, RIOK2, NDUFA9, MEGF8, UNC5CL, ZFHX2, MED21, HEYL, UCHL5, ARHGEF10, CAPN5, HADHA, REEP2, NCBP2, PLA2G15, TBC1D22B, MED7, GEMIN6, COX5B, VPS37D, DPF2, USP8, FSD1, TANGO2, SRSF10, DYNC1I1, HOXB3, HOXD9, NABP1, RAPGEF2, CSNK2A3, EP300, BORCS5, MARK3, EPG5, ATG101, RPS10, STEAP2, SART3, NRCAM, HOXA4, NDUFA6, MTA1, AP1M1, DEGS1, SFRP1, STX1A, KLF11, TFIP11, MOB3C, WDR75, COMMD1, CNOT12, NDUFA8, HOXA5, PLCG1, TRIM32, GTF2H2, UBR5, RIPK4, UTP15, TBC1D16, SMARCC2, SDK1, PAFAH1B1, ARHGEF11, NR1H3, SYT6, NKX2-5, APOE, ATP5F1C, PRKAR1A, LYAR, SUB1, RFC5, VPS33A, PPARA, CEP63, PRKCQ, PHACTR4

Column: 41467_2025_59427_MOESM4_ESM.xlsx-GOBP_KOvWT-Unnamed_27
Genes (352): NELL1, BDH2, KIF2A, FOSL1, IGF2, COX7C, POLRMT, NAE1, RPL21, LLGL1, SSBP1, HNRNPD, TRIM37, VASH1, TGFBR3, RNF44, ATG2B, GET4, PLCG1, EID2, DPF2, CAPRIN1, BMP2, ZFYVE27, RAC1, GORASP1, UBE2B, OSBPL2, SFRP1, BIN3, SIRT2, CASP8, THOC3, DYRK1A, AKT2, PRDM16, TSHZ3, UPF1, NOP56, NEK2, STX7, ARHGDIA, RPTOR, FZD1, TPI1, PLXNA4, ARHGEF40, RALBP1, VAMP2, TIMM21, TUBG2, MAPK8IP1, SH3PXD2B, DEFA5, CDK18, UBE2E1, DPYSL3, LMTK2, PHF5A, DAPK3, TLE2, EPHB2, RPL17, COA6, SH2B2, MBNL1, BDNF, SHANK1, APOE, SLC25A36, GCLC, DUSP4, ZFPM2, FOXA3, SYT11, CDC25C, MME, KAT5, ANKS1B, MED31, SMARCC1, SMO, MEF2A, AXIN2, INO80D, PFDN2, KIF1A, PLEKHJ1, HIP1R, BRAF, BLZF1, PPIH, CAV1, NBN, WRAP73, STING1, EEF2K, TNFRSF1A, SYNGR3, RUNX1, WFS1, ZC3H10, SHQ1, USP8, ANK2, RAPGEF2, ATG14, LDLR, ATP6V0E2, PPFIA2, USP44, CORT, HADHA, RUBCN, CPAP, HOXD4, ARL6IP5, MAPK8IP2, CREBBP, NDUFA2, GAK, WNT16, CARMIL1, TEAD1, MCF2, RBFOX3, THOC1, SMURF1, URI1, PELO, MSH6, EPHA3, TGFB1, UBE2S, ARHGEF5, MAP2K6, LZTS1, HIC1, MAPT, ATG12, PEX5, LMNA, APLP1, PGM1, E2F7, JCAD, INTS6, CSNK1D, LCMT1, SUPT5H, NDUFA8, BOC, HEXIM1, DTNBP1, BOK, AKT1, DKK3, CPNE1, FGFR1, PTK2B, DDX10, MBD1, AXIN1, BCAS2, GOLGA7, IKBKE, VPS35, EXOSC3, WIPI1, KDM6A, HNRNPA0, ISL1, RNF41, NR1D1, SYTL5, TRIP12, CCNE2, VPS33B, SNCA, RFFL, RPL36AL, STAG1, ANKZF1, TSC2, UTP11, CALM2, ERGIC3, TRIM13, PARP3, GTF2H2, FBXW4, KIF4B, LLGL2, DAB2IP, MOSMO, RAPGEF1, TBC1D10A, DNAAF1, BRD7, CSNK2B, ERLIN1, FGFR2, SPTSSA, MAP2K5, MINAR1, INF2, SCAMP3, DAPK1, PLAAT3, DSC2, USP49, PALLD, RHNO1, ANXA1, CACNA1G, MSH3, IL10RA, RFX7, SUDS3, SEPTIN9, EID3, USP7, TMEM14B, CDH2, MRPS23, TYRO3, WDR76, SSU72, RAB18, RWDD3, TNFSF12, ROBO1, ULK1, RNF208, BAZ1A, MAP2K1, IGF2BP1, NASP, NUP43, IL18, GEMIN6, TRIM27, TNIK, SACK1D, NDUFA5, STX1B, DENND5A, GALNT9, H4C9, ATP5PD, YWHAG, OSBPL5, RINT1, PPP2R2D, ACTR3, PEX2, PRKCQ, PLEKHG3, MRTFA, TRPA1, TAF6, E2F1, DICER1, TIAM1, ARID1B, NEURL1, SRCIN1, HCFC1, CASP3, CFAP410, RAB10, SLC6A17, PACS1, HNRNPUL1, RGS7, ZNF423, TRIM44, SEMA4C, ZRANB1, LRRC8D, DDX11, MRPL3, MUL1, TRIB1, TMEM126B, TLE6, NECAB2, L1CAM, NCOR2, TEFM, HIPK1, GPBP1, XRCC5, GTF2H5, CTNNBIP1, NES, BBS5, RUNX2, PRKD2, GLI2, KLHL20, HDGFL3, SYNPO, PPP1R12A, VPS37C, MYO5A, CDK5RAP2, PHLDA3, AP3S2, S100A4, UNC5CL, EXTL3, MEGF8, NSUN5, DTX3L, TOPORS, MYO18A, MTDH, DAXX, UBQLN2, SQSTM1, DMTN, COMMD1, ATG3, DLGAP4, TBC1D10B, PAICS, TRIM2, DACT1, ERBB4, CARHSP1, COG5, RPL36, NTNG2, RALGPS1, DIP2B, UNC5B, TRAF7, LAMTOR5, TPPP, POLL, ADAM17, TMEM138, VEGFC, ING5, RPS3A, TRIM5, CEP250, PTGIS, SPHK1, EID1, TBC1D22B

Column: 41467_2025_59427_MOESM4_ESM.xlsx-GOBP_KOvWT-Unnamed_28
Genes (333): PRKCA, KCND2, EIF4E2, SLC8A3, BDNF, ESPL1, KIFC2, ANK1, SEPTIN7, SNCA, VPS39, RUNX2, VPS35, OSBPL2, TRAF3, MCM2, METTL5, PPP2R5A, PEX2, TRABD2B, DIAPH3, EEF1A1, EML1, PPP1R12A, ADNP2, UBE2K, NGEF, BFAR, COASY, KDM6B, DAB2IP, RAPGEF2, HMGN1, RPS7, CTBP1, PTGIS, TAF8, SGK1, POT1, PACSIN1, DAPK1, INO80C, WNT7B, PPTC7, PEX5, LIPT2, SHISA7, KIF2A, PALM, BORCS8, SORBS1, H2BC13, DAG1, PCK2, ZBTB8A, MIER2, SEC61B, LIG4, TMEM14B, WDR75, SMARCA2, TRPM4, THOC3, HIPK2, CHRNB2, TCF7L1, TRIB3, UQCRH, ADAM8, RBM11, ARID1A, PGM5, H2BC11, SEMA4F, CDT1, GOLGA8K, ISL1, HEYL, NDUFA9, PKP2, PPP1R9B, STAT3, UBE2E3, CDK5RAP2, TGFB1, MDH2, INTS3, PCIF1, MUL1, RDX, ZC3H15, VPS37B, DKC1, SCARA5, OSBPL7, HMGA1, ANGPT1, EPHA5, TSC2, IGF2BP1, MAP1B, MED6, UPF1, LZTS1, NUP98, DDX39B, B3GALNT2, TMEM64, ANAPC4, KCNJ11, RFC3, KCTD6, SMURF1, PLPP3, CDKL5, PTK7, CPAP, RALBP1, NOVA1, RAD23A, RAB4A, SFRP1, UBE2O, SCARF1, ATP5PB, RNF31, WLS, AKT1, CCT8, UBE2E1, SMC1A, NAGS, KCTD7, UCHL5, FSCN1, RBM39, PLK3, SYT2, FBXW5, RSL1D1, MAPT, CCT2, MBNL1, MLST8, EPHB2, LIMK1, ANKRD1, TGFBR3, CNOT12, ARPIN, CEP131, SHQ1, H3-3A, ETV7, KIF1A, MAP3K3, EXOC7, RC3H1, APOE, PPARGC1A, RAB31, CSNK2A3, PLCG2, TAGLN2, SMARCC2, CFAP418, PPIH, VPS33B, MAP3K5, TLE1, ARHGEF5, PINK1, MRPS18B, RTN4RL2, BCS1L, HIP1R, PTPN2, RAB10, ARHGEF10, RPS19, SNRPE, SORL1, HSPA1A, PARP9, TRIM37, BCAR1, TIMM23, SASH1, OVOL2, SPIRE2, ACTR2, CSNK1D, GJA5, DPF1, MRPL42, MYADM, ATG9B, TBC1D10B, PLXNB3, PIK3R5, CNOT7, COPZ1, HCN2, SAR1A, STX1B, SPHK1, MED22, KIF1B, NSA2, FRMD5, PAFAH1B1, FGF23, RNF44, CREB1, NEDD4, RASA1, HIC1, ATG3, SFRP5, DDIT4, AXIN1, NDUFA1, COX19, RPS18, SQSTM1, RPS10, TSPYL2, NOP58, SMARCC1, ZNF207, PLCB1, MMD2, FGFR1, KREMEN1, MSH3, RBPMS2, HOXA4, CCBE1, S100A10, NCBP2, CTDNEP1, RBSN, LAMB1, HIPK3, IKBKG, MYO9B, RFC5, NDUFA6, CDKN2D, THOC2, SHANK1, NBN, RADIL, LYAR, PPID, DYRK1B, DIP2B, GLUD2, BBS5, SRPK2, TICAM1, RAB8B, UTP4, CAV1, DAPK3, RBCK1, OPHN1, USP7, ZNF398, SLC25A17, DAAM2, ANKS1B, TMEM165, BCL7A, GCN1, MACF1, FKBP8, MED1, RFX5, DEPDC1B, EIF5B, MORC3, SEPHS1, TGFBR2, UBQLN4, GAK, PPP2CA, ERBB4, HOXD3, WIPI1, LMTK2, TLE2, ATG14, TEKT3, VCL, TBC1D24, TRPC4, CKAP5, GTF2H5, GALK1, BDH2, CCNE1, MAPK8IP2, BBS10, PIM3, GET1, NR2F2, PPP1R16B, PLXNA3, BIN3, STK11, COG4, VRK1, SESN2, ZER1, AP3B2, GTF2F2, EPHB4, DNTTIP2, FBXW11, CEP290, RNF122, PPIA, EXOC2, HOXB9, ATP11C, METRN, TP73, ZNF85, SREBF2, TMUB1, SAP30, UNC5A

Column: 41467_2025_59427_MOESM4_ESM.xlsx-GOBP_KOvWT-Unnamed_29
Genes (335): ATG9A, ATP6V1C1, CCNI2, POU3F2, SNRPF, MED7, VPS33A, AXIN2, PRKCA, EVC, EPHA2, CACNA2D1, KNSTRN, MBNL1, PKP2, TAF7, PINK1, SPIRE1, COMMD1, VMP1, RPS8, MMD2, SNRPG, PLAA, CHMP7, RGS7, ZNF274, ANKS1B, NBN, WWP2, TRPA1, DICER1, TMEM108, MAPK3, LGI1, GALNT7, CSNK1G2, TRIM27, AKTIP, ZP3, ELP5, SEMA4D, LMTK2, SDHAF3, HNRNPA1, SCAMP3, RPS6KA1, CSNK1A1, RPL17, KIFC2, NEDD4, BRD7, KIF16B, STUB1, GOLGA8N, MAP1S, METRN, HIF1A, CDKN2D, RALB, KCNQ1, NPM1, RNF41, NDUFC2, CGNL1, TBC1D16, TFEB, ROR1, PAM, SLC39A14, ATG14, NDUFA2, AXIN1, CACNG4, KCNJ3, MAP3K9, SAMD4A, CYREN, PTPN2, NDUFA5, NDUFB9, H2BC15, RHOC, LIMS1, DPF1, NR1D1, MUL1, WFS1, BCL3, TBX1, PLXNB3, PRKCQ, NIBAN1, MRTO4, RC3H1, CAV1, NOVA2, CSNK1D, CHCHD5, MINK1, TRIM56, DEPDC1B, DRD4, RAB31, TIAM1, MIER1, SMARCC1, MARK2, FBXO38, SFRP1, BMP2, SYT15, PLCB1, EPHA5, SOD1, ATF7, NAP1L3, PLCG1, TET1, DDIT4, DAB2, LLGL1, TLE1, VAMP2, RFX6, TNIK, MAP4K4, FGFR1, USP7, RTN4RL1, TGFBR2, PHACTR4, SH3PXD2B, SYT11, ATP11B, DIMT1, HNRNPC, MORC3, PMEPA1, PALLD, YWHAG, MEGF8, ARAP1, SCARF1, CAD, CARD16, CACNB3, SIRT2, TBCD, BMP7, FSCN1, SEC63, RAB4A, CLNS1A, MYADM, UBN1, MGMT, DAPK1, FLYWCH1, RPS7, HIPK2, EID2, PDGFD, DYNLL1, TIMELESS, KLHL22, TSC2, MED21, FBXW5, SAMD14, PANX1, EPHB1, IL10RA, USP22, NRCAM, DDB1, LZTS3, MAP2K1, UFC1, INPP5K, CSNK2A3, VPS37D, APC2, VPS16, IGFBP5, SEMA4G, KIF4A, SNRPE, RUNX3, RAD23A, SVIP, RAPGEF2, APOE, MAGOHB, CPNE2, FBXW11, CTNNBIP1, KDM6A, TMEM79, LIG4, PGF, FOXP1, MTRF1, PPTC7, DPF2, SPTSSB, LRP1, SEC16A, RFC1, SFRP5, SPIRE2, LRRC8E, DDB2, CAMK1D, PAX5, HINFP, INTS1, FUZ, LIPT1, PFN2, NDUFA8, SMARCC2, PLEKHG4, TOPBP1, ADGRB1, UNC5CL, ANGPTL7, AKT1, ZC3H12A, IGF2BP3, RPL21, SNCA, BUD31, WDR75, SLC25A17, IMPACT, PLXNB2, INCENP, KIF2A, GPRC5B, KLHDC10, URI1, BHLHE40, UBE2T, PRKACB, CIT, RNF122, DAXX, CARM1, RADIL, ACOT13, GRHL3, ZDHHC11, SLC25A16, CNOT1, UBE4A, VPS13B, SAR1B, SH3RF3, XRCC2, ERC1, SPHK1, BHLHA15, PTK2B, ATG2A, RPL36AL, SUPT5H, DCAF13, ANGPT1, ANXA11, MDH2, RUBCN, AP3S1, PHACTR1, OBSL1, AMACR, STARD13, EP300, OXA1L, FOXG1, NCBP2, WASHC3, PER1, NEURL1, MRTFB, PABPC4, THOC2, RTTN, MAPT, XRN2, UBE2B, CDC25C, PPID, SRPK2, PRSS12, KCND2, EVL, TUBGCP4, MGME1, CHRNB4, FRMD4A, PFDN4, MCC, TANGO2, DMTN, MAF, ARPIN, DNM2, FOXF2, TRIM39, IGF2BP1, MTSS2, MAP2K3, RPL19, COG1, KCTD2, GAK, SAR1A, SEC62, MRPS21, ATG13, ISL1, DKK3, UFM1, DTX3L, EML1, SOX6, MID2, DAPK3, IFT140, RPL36, BCAS3, CNOT2, SMARCA4, DLG4

Column: 41467_2025_59427_MOESM4_ESM.xlsx-GOBP_KOvWT-Unnamed_30
Genes (327): NELL1, DDX11, EPHB1, RTRAF, CSNK2B, KIF4A, HACL2, INPP5K, RHBDD1, ATG2A, ASXL2, TNIK, CEP131, PHLDB2, EXOC4, DAB2IP, CDIP1, MRPL47, URI1, SULF1, STX1B, ZNF580, SMARCC2, SEMA4C, DDX54, RBX1, DDB1, TGFBR2, ITGA3, GALNT6, SEMA6B, TAF6, CNTN2, ARHGEF40, PRKCA, KIFC2, NPC1, PHLDA3, RPS8, SEPTIN8, TSPAN6, SAMD4A, GAA, DOP1B, CENATAC, MED22, SIAH1, PPP2R5B, AKIRIN1, CAVIN1, PLCB1, APLP1, CARMIL1, MRPL2, RBMS1, SAR1A, DBNDD2, AP3S1, CDK7, NDUFA1, EPHB2, ZDHHC11B, APLN, TIAM1, UBE2E1, ARNT, UTP4, EPHA2, GATA6, ATP2B3, GEMIN4, TSC2, USP7, DGKQ, ZDHHC17, FOXP1, SNCA, CERS2, TIA1, AXIN1, KIF1A, NEDD4, RPS10, GEN1, CENPE, MED8, PLK1, RAB10, RAD23A, RFC2, TBCD, CTAGE1, TRPM4, ANAPC7, ARHGEF2, TAPT1, HIP1R, ATG14, RAPGEF1, ATP5PB, SNRPF, DESI1, INCENP, DTX3L, PPP1R15A, THOC1, PPIA, SSH3, INF2, TMEM14B, TAX1BP1, NOS1, AKT1, POLR1C, PRMT5, SIRT2, SCN5A, NEK3, OCLN, PPID, ACSL3, HPCAL4, PGF, BLOC1S1, MORC2, BMP5, RAD51, RWDD1, BMP7, RAN, NDUFC1, SND1, MED4, PTPN13, DAPK1, KCNJ12, FLNC, RNF40, RBCK1, NCBP2, HSPE1, DYRK1A, TRAF4, MINK1, SMARCA5, SPIRE1, TMEM79, STX7, AGRN, MGMT, PPFIA2, ROR1, RNF26, IMPACT, CRBN, ZFYVE27, ATG10, LIG4, CROCC, CSDC2, LIMK2, ECHDC1, NBR1, MEX3D, BRAF, CD109, RPS5, TAOK2, MZT1, DYNLL1, TRAM1L1, STING1, PPARGC1A, NPC2, TRIM37, LEMD3, SGK1, CEP20, PRKCZ, HDAC4, MAPT, TIMELESS, DCUN1D3, IFT57, CTTN, SHANK1, RUNX3, PSMC6, DDB2, SPHK1, NSMCE2, UPF3B, BCL7B, EP400, OLIG2, PABIR1, SQSTM1, TGFB1, SESN2, CMTM6, SET, NDUFA6, MAP3K5, BORCS8, RAP1GDS1, AKAP9, HNRNPA1, USP6, NDUFB8, RAPGEF2, VRK1, PINK1, DEPDC1B, RSRP1, OPTN, SUDS3, MYO10, CEP295, UBE2V2, MAP3K13, TMEM170B, SFRP1, SMARCC1, MCC, PACSIN1, SGK3, PREPL, MFHAS1, TOX, S100A10, NSRP1, RFC3, PPIH, RAC1, NAP1L1, RAP1GAP2, DLG5, MRTO4, ATG12, SNX5, CUL4A, NUP37, MAT1A, RBM11, AXIN2, NEO1, NAA20, BCR, DENND2A, BCS1L, MTHFD2L, MAGOHB, GAPDH, FKBP1A, NCOA6, MAP3K12, LGI1, AKTIP, SYTL4, TRAF5, PLPP1, SRSF5, UBE4A, GORASP1, NDUFS7, MID2, CACNG6, FBXW5, UTP15, MCF2, BCAS3, PRNP, HIPK2, NIP7, TFAM, RALBP1, PEX5, TRIM27, FSCN1, PEX16, TFIP11, BCORL1, NONO, CDKL5, EIF5A, MOSMO, OLFM1, CNEP1R1, NOP53, DAPK3, SAR1B, SBDS, HOXB3, INO80D, EID3, RPS7, MEF2A, SPATA18, NRCAM, WNT3A, SEC63, NDUFA2, TRIM68, ZBTB8A, UCHL5, HGS, APC2, TAF8, PLXNB1, TRIM62, FBXW11, DISP3, HOXD9, RPS18, APOE, H3-3A, TFR2, PEX1, ARID1B, ZFPL1, ADCY10, LZTS3, ABCA7, AHNAK2, PLAA, THOC7, ROCK1

Column: 41467_2025_59427_MOESM4_ESM.xlsx-GOBP_KOvWT-Unnamed_31
Genes (308): BBS5, RPL36, FGFR2, RHOC, TAF7, NAP1L2, PLAA, HDAC5, ADPRS, EXOC6B, AKTIP, RPS3A, OBSL1, MAP3K13, HOXD4, NPM1, PKM, NSUN5, NAP1L1, HNRNPH3, TAOK2, MSH6, WNT3A, CORO7, ETFRF1, DLX2, CAPRIN1, DCDC2, FSCN1, NSMCE4A, CSNK1A1, SYT3, CERS2, DDX19A, PDK2, EPHB2, EEF1A2, EPHB1, DYRK1B, CBLL1, NELL1, RUNX3, CLDN4, RAPGEF1, TSPO, SND1, TRIM13, SORL1, APC2, SIRT2, RBM39, RPL22, RNF40, SMARCC2, GPRIN1, EP300, SDHD, FZD9, DDX11, ARHGEF10, PRKAB1, ISL1, UBE2V2, STING1, DAB2IP, SLC25A24, KCTD17, NDUFA2, PARD3, AXIN1, STX18, TUBB4A, FZD1, FNIP2, MOB3A, POLA1, SFRP1, PLK1, LRCH4, RUNX2, SHISA5, BFAR, MRTFA, CHMP7, BECN1, PRNP, FXYD5, CDKL5, WNT7B, DYRK1A, DTNBP1, ASPN, CORO2B, SH3RF2, DDX39B, NDUFC2, NOS1AP, PUM1, TRIB3, PITX3, TBC1D17, PPARG, ULK1, AJM1, CAV1, XCL1, ESPL1, SNRPG, DEFA5, NKX2-5, PINK1, TIAM1, HSPG2, SBK1, ATP11A, CARD16, CCNO, FKBP8, DPF2, EIF2B3, MLST8, PHF19, NOL7, DNTTIP2, RPL21, ACOX3, KIF2C, KMT2D, PPP2R5B, BRSK2, PFDN6, CDKN2D, PLPP3, DCLK1, LUC7L3, FGFR1, KDM2B, UNC13A, TBPL1, SRSF6, PIK3C3, ADAM15, E2F7, LCP1, DCTN6, STX1B, HSPA8, RPS7, TLE6, NDUFA5, MINK1, ZFP64, IFT140, ZNF398, EVL, MEAF6, LLGL1, SRSF5, SYT9, STAT3, RAB11A, SNRNP200, CSNK1D, THOC7, HEATR5A, PEX2, BAZ2A, SMAD7, KIF4B, EXOC3, CDC42BPB, GTF2F2, SQSTM1, GSN, HEG1, PHPT1, BMP2, ZFPM2, MOSMO, PLXNB2, TIAM2, PPFIA2, SLC39A14, UFC1, KLHL42, EPHA2, KRR1, AGRN, NDUFAF6, ZBTB8A, TICAM1, BIN3, VRK3, NOP56, ZNF598, DUSP4, RPS8, ARHGEF40, IGFBP5, PARP3, EEF1A1, RC3H1, ASF1A, MFHAS1, GNAQ, MAPT, WSB2, ATG10, EPHB4, MIER1, MAPK3, TGFB1, TNIK, TYSND1, MYH10, RFC1, HIPK2, HTRA2, UBQLN2, USP22, MYH9, BAIAP2, OPHN1, RNF103, SH3BP4, VAMP2, PRPF40B, MRPL48, FBXW8, VMP1, C3, OPTN, CDK6, VPS33A, PKP2, KREMEN1, TRPC4AP, MAP2K6, MAP2K3, GET4, TOP3A, TRPV1, PLXNB3, LIMS1, PCK1, CIBAR1, EPHA5, TSSK6, ST6GAL1, TRAF4, GAS6, RAPGEF2, STX7, RNF41, AXIN2, VPS37B, ADCY9, IL18, ATP6AP2, OGDH, NASP, ECT2, MSN, INTS3, PACS2, DCUN1D3, ZNF274, STK17A, KDM6B, LMTK2, DAP, NOP53, LIMK2, DDX10, JTB, ARID1A, ERCC3, EXOC4, CHRNB2, SAR1B, RAP1GDS1, PAX2, TSC2, NEDD9, CACNG7, SYTL4, NIFK, PPP2R5A, SNCA, RTN4RL1, CDC25B, PRP4K, MRPL1, PLEKHG1, NDUFA1, NDUFB7, VPS33B, SEPTIN1, ASTN2, ATG3, BCL9L, CARMIL2, NMNAT2, UPF3A, RINT1, PHACTR4, ECHDC1, TWIST1

Column: 41467_2025_59427_MOESM4_ESM.xlsx-GOBP_KOvWT-Unnamed_32
Genes (310): MNX1, DDB1, CDC42BPA, DDX19B, MACROH2A1, TIAM1, TGFBR3, RPS5, SNCA, GUF1, POLRMT, MYO9B, PLK1, MAP3K13, SKOR1, CORO2B, NR4A1, IFT140, PREPL, ERN1, ULK1, SIAH1, EPHB1, CEP290, HOXD3, TAF6, PDK2, DAXX, NAP1L1, BCS1L, MED6, MALSU1, ARHGEF10, SORL1, CREB1, HTRA2, DDX54, HNRNPA1, SEMA6B, MAP1B, FBN1, SUDS3, KIF2A, ZNF274, RSL24D1, HAUS1, DAB2, ATP6V1G1, OCRL, POLL, ATG4D, TIA1, NEDD9, FAM8A1, GOLGA8K, RUNX1, LMTK2, EPHA5, MAPK15, BMP2, ALDH3A2, PACS2, UBE2N, RAB6B, SON, TMEM161A, VIM, TBC1D2B, CHMP7, EML1, TRIM56, TMEM108, SH3RF3, CDKL5, PITPNM1, DSG2, NDUFA1, TRAF4, MIEF2, ATG2A, RBCK1, DNM2, EIF2S1, H2BC11, SORBS3, MEGF8, CBLL1, RBMX, PPP2R5D, VPS35L, MED7, ATG13, MRPS18B, AUTS2, KDM6A, MRPL40, OXA1L, BAZ1A, IGF2BP3, VCL, RPL21, NAGS, DYRK1A, PRC1, MAGOHB, PPARA, RC3H1, PRKACB, MDGA1, TRIM13, BCAS3, ACTN2, FKBP8, PPP2R5A, KCTD6, UNC5B, ITM2C, SSR2, TRAPPC6A, NEK6, TBCD, DKK3, RFC2, DEPDC1B, EPHB2, NUP205, IL18, CAV1, NDUFC1, PAFAH1B1, UTRN, AKTIP, ANAPC7, SYT7, DAAM2, S100A4, PLCG2, ALDOA, SRSF6, NPC1, NOP58, SELENOS, VBP1, ANKRD17, MUL1, CLEC16A, HGS, DOK3, RAPGEF6, RBX1, TGFB1, BMP7, ADAM17, SNRPA1, IKBKG, RPS7, MKKS, LYN, NPM1, GOPC, MED21, SGMS1, AKT1, TAF8, NEXN, GRID1, TOPORS, STEAP2, PRKCA, NGEF, YIF1B, ARID1A, AP1B1, PRKCQ, NCBP2, GET1, IMPACT, OSBPL2, TCEANC2, EPHA2, LUC7L3, ZNF398, L1CAM, FOXO6, HCFC1, MAD2L2, AXIN1, BHLHA15, KDM2B, CRACR2A, PPP2R5C, MARS1, RALB, TRIM32, PLPP3, RAB10, XAB2, PNO1, PSMC6, SOX6, SYTL1, KIF16B, CNTN1, KCTD11, PLXNB2, TP73, DACT1, SGPP2, SET, NDUFA2, CYC1, MAP2K3, COX16, NDUFC2, ARID1B, HECW2, MAPK8IP2, AHNAK2, DTX3L, HIPK2, ATP5F1C, CARMIL1, PTK7, IMPDH1, MOB3C, CORO7, PPID, SEPTIN2, SSH1, UPF3B, MINAR1, TGFBR2, SRC, AP5B1, RDX, CARMIL2, UBE4A, SLC27A2, INTS2, PINK1, LIG4, TBCEL, RAPGEF2, HES6, GAS6, GNMT, SSB, CD2AP, ANGPTL8, SETMAR, TSC2, DDX11, DDX5, PICK1, DKC1, GALNT5, ENHO, PRDM11, NOP53, ANGPT1, EEF2, GRB7, SHISA7, FURIN, SHANK3, RAB31, ADPRS, WNK1, PPIA, ANAPC1, MAP2K1, CASZ1, MT1F, SGK1, SLC8A3, SIRT2, TAF7, SFRP1, GLMN, ATG14, LCP1, PSME1, OMA1, ZDHHC11, GATA6, PRP4K, KREMEN1, JTB, EPHA3, RASA1, TRPC4AP, SAP30, RECQL, TNFSF12, SUB1, CCNE2, KRT17, NDUFAF7, SNRNP200, DAB2IP, PRDX6, HUWE1, ASF1A, VDAC1, DCTN2, ARHGEF12, MET, SIDT2, RAD9A, FBXW11

Column: 41467_2025_59427_MOESM4_ESM.xlsx-GOBP_KOvWT-Unnamed_33
Genes (300): CDKN2D, SYT6, BMP5, ETV7, LPIN2, TNIP1, PXN, KCTD2, HIPK1, ZBTB4, SRSF7, GTPBP1, MAPRE3, BCAS3, GATA6, PRR5L, SIRT2, PRKCZ, SRSF6, GRB7, RHNO1, TFIP11, TBC1D10A, PLK1, SF3B3, PLXNB1, FADD, OMA1, HDAC2, PLEKHG4, RPF2, WDFY3, PSEN1, PLPP1, TMOD3, HEYL, EBF4, UTP3, STX1A, DCDC2, RBFOX2, VPS37C, RTN3, PAX2, CAV1, RPS8, PARD3, TBC1D24, SDHD, BRAF, SPIDR, ERN1, STX1B, WRAP73, SPTBN4, MRTO4, ADAM8, EID3, ADAM15, RAPGEF6, ARHGEF17, FUZ, CARMIL2, CCDC22, QRSL1, DDX52, SHANK1, DAB2IP, DDR2, FITM2, ARID1B, UNC5A, AXIN2, ADAM17, GNB3, SMCR8, HCFC1, MYADM, KSR1, TAB3, TRIM11, JKAMP, COG1, SMURF1, EPHA5, NEXN, ARNT, RAB31, ACOT13, NDUFC2, CAMK1D, SFRP1, SRRM1, OLFM1, PLXNB3, MORF4L1, MEF2A, FBXW8, DYRK1A, NDUFA1, RNF41, ALDH1A3, SRCIN1, DYNLL1, PLIN3, NCOA6, RAB38, CRACR2B, MCM3AP, DAPK1, RPL22, PACS1, TCF4, TEAD1, RPS7, PTBP2, NELL1, ATG16L2, DAB2, ZNF682, MUL1, AP1B1, HUWE1, FGFR2, RNF122, SCN4B, ISL1, TICRR, NDUFB6, TFAM, SGK3, NEO1, IMPDH2, PSME1, FURIN, BAIAP3, ATG2B, AFG3L2, TRMT10C, NPC2, KDM6A, NDUFV1, RAB8B, ZNF580, RMC1, PRKD2, MAPT, HGS, TICAM1, COL4A2, MEAF6, FZD9, UNC13A, BST2, NDUFS5, IFRD2, TBL1X, LRP1, CFAP410, UBE2K, RNASEH2B, RPL26L1, HSPG2, SLC8B1, TIA1, CBLL1, KIF2C, RNF40, HASPIN, NSMCE2, ESPL1, FOXO3, EPHB1, UNC119, CSNK1D, IGFBP5, CEBPB, LARGE1, MAPK8IP2, EIF2AK2, TBPL1, VSTM2L, PPP2R5C, SMAD7, ATP5F1E, TRAPPC6B, GAS7, KIF16B, TRIB1, VRK1, CEP295, VPS33B, HOXD9, CDK12, ANAPC4, VASH1, CIT, SLC25A24, CCNE1, PDCL3, GINS3, ARAP1, AXIN1, ATG2A, UBE2O, RAPGEF2, PRKAR1A, COMMD1, PNPT1, CAPZA1, RBSN, PSMD11, CSNK2B, TSPAN5, NLRX1, SLC8A3, DMTN, HCN4, ASF1A, EPHA2, EEF1A2, SH3RF2, UCHL3, CTBP1, SLC25A10, IFT80, BECN1, TBC1D5, MIER1, NDUFC1, UBE2V2, RALBP1, KIF4A, XRCC5, RBX1, SNRPE, CRAT, CYCS, TUBGCP2, ATP6V0E1, DUSP28, ARHGAP17, GTF3A, TRAFD1, GEMIN6, SSB, INCENP, SEC22B, PRP4K, RAB3GAP2, UNC5B, SPHK1, PPIA, BEX4, SIRT3, SMO, CDC16, NECTIN3, CTTN, EIF2AK3, PLK3, URI1, FLII, CHCHD1, CAPRIN1, SFRP5, STING1, CDKL5, MINAR1, MED8, TNKS, CARM1, UPF3A, SH2B2, SELENOS, OBSCN, PER1, GCLM, IKBKG, BAZ2A, FBXO2, ERCC3, RAB10, BAZ1A, UNC119B, BAIAP2, VGLL4, DAPK3, ITM2C, LRP12, TRAF3, LIG3, RDX, PLD6, CCNO, OCLN, ARID1A, BDNF, WNT16, GALNT2
